Paper: PMC13649600 (part 1 of 2)
Gene lists read by software from the paper's tables and supplementary files (Rummagene). Names were converted to human gene symbols, whatever the organism studied; row order is not kept.

Column: 41588_2026_2748_MOESM1_ESM.pdf-9-Unnamed_4
Genes (8): APOE, COL14A1, FBLN1, LOX, LTBP1, RCN3, TENT5A, THBS2

Column: 41588_2026_2748_MOESM1_ESM.pdf-9-Unnamed_5
Genes (10): COL11A2, COL2A1, COL9A3, EPYC, MAFF, PRELP, SOX5, SOX6, SOX9, UCMA

Column: 41588_2026_2748_MOESM1_ESM.pdf-9-NEB
Genes (15): ACAN, CHRNA1, COL11A1, COL11A2, COL2A1, COL9A2, EPYC, HAPLN1, JSRP1, MATN1, MYF6, PAX7, PITX3, S100A13, ZNF106

Column: 41588_2026_2748_MOESM1_ESM.pdf-10-mylohyoid_S100A6B2M
Genes (5): CHODL, COL6A2, HES1, PMP22, TAGLN2

Column: 41588_2026_2748_MOESM1_ESM.pdf-10-NCS1
Genes (7): CHRNB1, RGR, RGS2, STAC3, TRMT5, UCP2, ZBTB18

Column: 41588_2026_2748_MOESM1_ESM.pdf-11-Unnamed_5
Genes (16): APOE, CDH11, CHODL, COL6A2, DLK1, FBLN1, FLNA, HES1, HES4, NFKBIA, PDGFC, PMP22, PXDN, S100A10, SPARCL1, TAGLN2

Column: 41588_2026_2748_MOESM1_ESM.pdf-11-STK26
Genes (16): CHRNB1, CKM, COX6A2, IL32, LPAR4, MYL5, NCS1, RGR, RGS2, RYR1, SOX6, STAC3, TCEA3, TRMT5, UCP2, ZBTB18

Column: 41588_2026_2748_MOESM4_ESM.xlsx-3_SuppTable3_MORANS_genes-Spatial_Genes_top_ranked_in_at_least_1_section; 41588_2026_2748_MOESM4_ESM.xlsx-5_SuppTable5_DiseaseVariation-spatial
Genes (381): ACAN, ACTA1, ACTA2, ACTC1, ACTG1, ACTG2, ADAM33, ADGRV1, AGTR2, ALB, ALDH1A1, ALKAL2, ALX1, AMOT, ANGPT1, ANGPTL7, ANOS1, APCDD1, AQP5, ASPN, ATP1A2, BARX1, BFSP1, BHMT, BHMT2, BMP4, BMP5, BMPER, BOC, CADPS2, CALB1, CALB2, CASP3, CBLN2, CBLN4, CCL2, CCN1, CCN2, CKB, CLDN11, CLDN5, CLU, CNMD, CNTN5, CNTN6, COL11A1, COL12A1, COL14A1, COL17A1, COL18A1, COL1A1, COL1A2, COL21A1, COL2A1, COL3A1, COL4A2, COL5A2, COL6A3, COL6A6, COL8A1, COL9A1, COL9A3, COLEC12, COXFA4L2, CP, CPLX4, CRABP1, CRIP1, CRYAA, CRYAB, CRYBA1, CRYBA2, CRYBA4, CRYBB1, CRYBB2, CRYBB3, CRYGC, CRYGD, CRYGS, CRYM, CSRP2, CST1, CXCL12, CXCL14, CYP1B1, CYTL1, DACH1, DAPL1, DCN, DCT, DES, DIPK2A, DKK1, DKK2, DLK1, DLX2, DLX3, DLX5, DMGDH, DMP1, DPT, EBF3, EDNRA, EEF1A1, EGFL6, EGR1, ELAVL4, EMX2, ENPP2, EPHA3, EPYC, FABP5, FABP7, FGF8, FGFBP2, FLRT2, FN1, FOXC1, FOXC2, FOXD1, FOXE3, FOXF2, FOXG1, FOXL2, FOXP2, FRZB, FST, GAL, GALNTL6, GAP43, GATA2, GATA3, GDF10, GJA1, GJA3, GJA8, GKAP1, GNG8, GNRH1, GPC3, GRP, H3-3B, HAND1, HAND2, HDAC9, HES1, HES6, HIC1, HLA-B, HLA-DQB1, HMX1, HNRNPA1, HPSE2, HSD17B2, HTRA1, ID2, ID3, IFI44L, IGF1, IGF2, IGFBP5, IGSF10, INA, INHBA, INSM2, IRX1, IRX3, IRX5, ITM2A, KCNV1, KCTD12, KIF19, KLHL41, KREMEN2, KRT13, KRT15, KRT18, KRT19, KRT5, KRTAP3-1, LGALS1, LIM2, LIX1, LOC102724652, LOX, LPL, LRRN3, LRRTM3, LUM, LYPD1, LYPD3, LYZ, MAB21L2, MAFB, MAP2, MATN1, MATN4, MDGA2, MEOX1, MEOX2, MGP, MIA, MIP, MKX, MMP15, MOXD1, MPO, MPZ, MRPS6, MSX1, MSX2, MYBPH, MYH3, MYH8, MYL1, MYL11, MYOG, NALF1, NCAM2, NDNF, NDST3, NEB, NEFL, NEFM, NELL1, NETO1, NEUROD1, NKD1, NKX3-2, NNAT, NPR3, NPTX1, NPY, NR2F1, NR5A2, NRG3, NRP2, NRXN1, NTS, OGN, OPCML, OSR1, OSR2, PARM1, PAX1, PAX3, PAX6, PAX7, PAX9, PCDH10, PCP4, PENK, PF4, PHOX2B, PITX1, PITX2, PMEL, POSTN, POU3F3, POU3F4, PPP1R17, PRDM6, PRG4, PRND, PROX1, PRPH, PRRX1, PRSS12, PTN, RBP1, RBP4, RDH10, RELN, RGCC, RGMB, RGS10, RGS2, RGS5, RNASE1, RPL11, RPL21, RPL31, RPL35A, RPL5, RPL6, RPS11, RPS2, RPS23, RPS26, RPS27, RPS27A, RTN1, S100A9, S100B, SCIN, SCRG1, SCX, SEMA3C, SEMA3E, SEPTIN4, SERPINI2, SFRP1, SFRP2, SFRP4, SHH, SHISA3, SHOX, SHOX2, SIM2, SIX1, SIX2, SLC26A7, SLC38A11, SLC6A1, SLITRK6, SMOC2, SMPX, SMR3B, SNCG, SOX2, SPARCL1, SPOCK3, SPP1, SPRR1B, SST, STMN2, STMN4, SULF1, SULT1E1, SYT4, TAFA1, TAGLN, TAGLN3, TBX3, TDRD7, TENT5A, TES, TFAP2B, TGFB2, TGFBI, THBS1, THBS4, TLX3, TM4SF1, TMSB4X, TMTC1, TNC, TNFRSF19, TNMD, TNNC1, TNNC2, TNNI1, TNNI2, TNNT1, TNNT2, TNNT3, TPM1, TRH, TRIL, TRPA1, TRPM3, TRPS1, TTN, TTYH1, TUBB2B, TUBB3, TWIST2, TYR, TYRP1, UCMA, VCAM1, VCAN, VEGFD, VGLL3, VIM, VMO1, WNT5A, ZIC1, ZIC2, ZNF503, ZNF804A

Column: 41588_2026_2748_MOESM4_ESM.xlsx-3_SuppTable3_MORANS_genes-Spatial_genes_top_ranked_in_both_embryos
Genes (132): ACTA1, ACTA2, ACTC1, ACTG2, ALKAL2, ALX1, APCDD1, ASPN, BARX1, BFSP1, BHMT2, BMPER, CALB1, CBLN2, CCL2, CNMD, COL12A1, COL14A1, COL21A1, COL3A1, CRABP1, CRYAA, CRYM, CXCL12, CXCL14, CYP1B1, DCT, DES, DKK2, DLK1, DMGDH, EGFL6, ELAVL4, EPHA3, EPYC, FABP5, FN1, FOXC1, FOXD1, FOXL2, FOXP2, FRZB, GATA2, GATA3, GJA3, GNRH1, GPC3, HMX1, ID2, ID3, IFI44L, IGF1, IGF2, IGFBP5, INA, ITM2A, KCTD12, KLHL41, KRT15, LIM2, LOC102724652, LUM, MAB21L2, MATN4, MEOX1, MEOX2, MGP, MIP, MKX, MSX1, MYBPH, MYH3, MYL1, NCAM2, NEFL, NEFM, NPR3, NR2F1, NR5A2, NRP2, NTS, OGN, OSR2, PAX1, PAX3, PAX9, PCDH10, PCP4, PENK, PF4, PITX1, PITX2, PMEL, POSTN, PRG4, PROX1, PRRX1, PTN, RDH10, RELN, RPS27, RTN1, SCX, SFRP1, SFRP2, SHISA3, SHOX, SIX1, SLITRK6, SPOCK3, STMN2, STMN4, SULF1, SULT1E1, SYT4, TBX3, TDRD7, TES, TFAP2B, TGFBI, THBS4, TNC, TNNC1, TNNC2, TNNI1, TNNT1, TNNT2, TNNT3, TPM1, TTN, TWIST2, VIM

Column: 41588_2026_2748_MOESM4_ESM.xlsx-3_SuppTable3_MORANS_genes-regional_DEG_among_cartilages
Genes (997): A2M, AADAT, ABHD5, ABI3BP, ABRAXAS1, ACAD10, ACLY, ACSF2, ACSS3, ACTB, ACTC1, ACVR2A, ADAM19, ADAM23, ADAM33, ADAMTS1, ADAMTS10, ADAMTS12, ADAMTS17, ADAMTS19, ADAMTS9, ADAMTSL1, ADAMTSL3, ADAT2, ADCY6, ADGRG6, ADI1, ADRA1B, AFF2, AGPAT3, AGR2, AGTR2, AIF1, AK9, AKAP12, ALCAM, ALG11, ALX1, ALX4, ALYREF, ANGPT2, ANGPTL1, ANGPTL2, ANGPTL4, ANK3, ANKRD44, ANKUB1, ANO3, ANOS1, ANXA1, APBA2, APBB2, APC, APOD, APOE, AQP5, ARG2, ARHGAP29, ARHGAP31, ARHGAP42, ARHGEF28, ARID5B, ARL17A, ARL2, ARL4A, ARL4D, ARSJ, ASPH, ASPN, ASTN1, ASTN2, ATF3, ATF5, ATP1A2, ATP1B1, ATPSCKMT, ATRNL1, AVPI1, B3GALNT2, B3GNT7, BAALC, BARX1, BCAS4, BCAT1, BCL11A, BCL2, BCL2L14, BCL3, BCL9L, BFSP1, BHLHE40, BICC1, BICD1, BMERB1, BMI1, BMP5, BMP6, BMPER, BNIP3, BRCC3, BTBD8, BTG2, C11orf96, C14orf39, C19orf38, C1QL1, C1QTNF3, C1QTNF7, C2CD2, C4orf33, C5orf15, CA12, CA13, CA3, CAB39L, CACNA2D3, CACNB4, CADPS2, CALN1, CAMK2D, CAMK2G, CAMK2N1, CAPN6, CARMIL1, CAV1, CAVIN3, CBLB, CCDC126, CCDC3, CCDC34, CCDC80, CCDC85A, CCN2, CCN4, CCN6, CCND3, CCSER1, CD151, CD24, CD44, CD47, CD55, CD59, CDC42EP1, CDC42EP4, CDH11, CDH13, CDH19, CDH7, CDHR1, CDK14, CDK6, CDON, CDYL, CEBPB, CECR2, CEP112, CEP15, CEP68, CHAD, CHP1, CHRM3, CHST2, CHST9, CHSY1, CHSY3, CILP2, CISH, CLCN4, CLCN5, CLEC11A, CLEC2D, CLEC3A, CLIC4, CLMN, CLMP, CLU, CMTM5, CMYA5, CNKSR2, CNKSR3, CNMD, CNTN3, CNTN4, CNTN5, CNTNAP2, CNTNAP3B, COBLL1, COL10A1, COL12A1, COL14A1, COL15A1, COL1A2, COL23A1, COL24A1, COL25A1, COL4A1, COL5A2, COL8A1, COL8A2, COLGALT2, COMP, COXFA4L2, CPM, CPNE8, CPXM1, CPXM2, CRABP1, CREB5, CRELD1, CRIP1, CRIP2, CRISPLD2, CRTAC1, CRY1, CRYL1, CSMD1, CSMD3, CSRNP1, CSRNP3, CSRP1, CTNNA3, CTNNAL1, CTSC, CX3CL1, CXCL14, CYB5A, CYP27C1, CYTH3, CYTL1, CYYR1, DAB1, DACH1, DAPK1, DCC, DCDC1, DCN, DCX, DDIT3, DEGS1, DEMA1, DEPTOR, DIAPH2, DLG2, DLGAP2, DLX1, DLX5, DLX6, DMD, DNAAF2, DNAJA4, DNAJB1, DNAJC10, DNAJC27, DNHD1, DNM3, DOCK10, DOCK4, DOCK8, DOK6, DPP10, DPP6, DPYD, DST, DTWD2, DUSP1, DUSP2, DUSP5, DUSP7, DYNC1I1, DYRK3, DYRK4, E2F5, EBF1, EBF2, EBF3, ECE1, EEPD1, EFCAB13, EFEMP1, EFHD1, EFNA1, EGFL6, EGFR, EGLN3, EGR1, EHBP1, ELF1, ELF2, ELL2, ELMO1, ELOVL5, EMILIN2, EMP1, ENHO, ENOX1, ENOX2, EPAS1, EPB41L1, EPB41L4A, EPB41L4B, EPHA6, EPHA7, EPS8L2, ERBB3, ERBB4, ERCC1, ERF, ERG, ERN1, ETAA1, ETV1, EVA1A, EXTL1, EYA2, EYA4, EZR, FAAH2, FAM110B, FAM163A, FAM217B, FAM221A, FAM222A, FAM53B, FAP, FAT4, FBN2, FBN3, FBXO2, FBXO7, FERMT2, FGF2, FGFBP2, FGFR4, FHL2, FIGN, FILIP1L, FLI1, FLOT1, FLRT2, FMN1, FMO1, FN1, FN3K, FNBP1L, FOS, FOSB, FOSL1, FOSL2, FOXD1, FOXF1, FOXG1, FOXO3, FOXP1, FOXP2, FOXP4, FRAS1, FRMD4A, FRMD4B, FRZB, FSIP2, FSTL4, FXYD5, FZD7, FZD8, GABRG3, GADD45B, GALNT10, GALNT18, GALNT5, GALNTL6, GAS1, GAS2, GAS6, GASK1B, GATA2, GATA3, GCH1, GCNT1, GDF5, GFOD1, GIT2, GJA1, GLI3, GNB4, GOLGA8A, GPC3, GPC5, GPM6A, GPM6B, GPR173, GPRC5A, GPRIN3, GRAMD2A, GRB14, GREB1L, GRIA3, GRID2, GRIK2, GRIN2A, GRIP1, GRK5, GRM3, GRP, GSE1, GUCY1A2, GULP1, GVQW3, HACD1, HAND2, HAPLN3, HBA2, HBB, HBE1, HBG1, HBG2, HDAC9, HEG1, HELZ2, HERPUD1, HES1, HFM1, HHIP, HIVEP3, HLCS, HMGA1, HMGA2, HMGCLL1, HMGCS1, HOXA3, HOXB2, HOXB3, HOXB4, HPSE2, HS3ST1, HSDL2, HSPA1A, HSPA1B, HSPA4L, HSPH1, IER3, IFITM10, IFT22, IGFBP5, IGFBP7, IGSF11, IGSF3, IL17D, IL1RAPL1, IL6R, IL7, INHBA, INPP4A, INSIG1, INTS1, IQGAP2, IRAK1BP1, IRF1, IRF9, ISL1, ITGA1, ITGA6, ITGB8, ITGBL1, ITPKC, ITPR3, JAM2, JARID2, JUN, JUNB, JUND, KAZN, KBTBD2, KCND2, KCNN2, KCNQ1, KCNQ5, KCNT2, KCTD12, KCTD16, KCTD4, KDM5C, KIAA1217, KIAA1549, KIAA1958, KIF21A, KIF7, KLF10, KLF4, KLF6, KLF9, KLHDC10, KLHL13, KLHL23, LAMA2, LDB2, LDLR, LDLRAD4, LEF1, LHFPL2, LHFPL6, LIMA1, LIMCH1, LINGO2, LIPI, LIX1, LMNA, LMO7, LPAR3, LPAR4, LRBA, LRCH1, LRFN5, LRMDA, LRP1B, LRRC17, LRRC4C, LRRC8A, LRRC8D, LRRTM3, LUM, LY6E, MAB21L2, MAFB, MAFF, MAGI1, MALRD1, MAML2, MAML3, MAN1A1, MAP1LC3B, MAP2, MAP3K14, MAP3K5, MAP3K8, MAPK10, MAPKAPK2, MAST4, MBNL1, MCL1, MCM10, MDGA2, MECOM, MEF2A, MEF2C, MEIS1, MEIS2, MELTF, MEOX2, METTL2B, MFAP2, MFAP3L, MFAP4, MFGE8, MGP, MICA, MICALL1, MID1IP1, MIDN, MKX, MLF1, MMP16, MPP7, MRAP2, MROH9, MRPS9, MSANTD1, MSANTD4, MSX1, MTCP1, MTFP1, MTHFD1L, MTUS1, MUSK, MXRA5, MYC, MYH9, MYL9, MYO1D, MYO1E, NAALAD2, NACC2, NAMPT, NANOS1, NAV3, NBEA, NBL1, NBPF1, NCAM2, NDST3, NDUFAF3, NEBL, NECTIN2, NEGR1, NES, NETO2, NEXMIF, NEXN, NFATC1, NFATC2, NFKBIA, NHS, NHSL1, NINJ1, NINJ2, NKAIN3, NKX3-2, NLGN1, NLN, NLRC5, NPAS3, NPW, NR2F1, NR2F2, NR3C2, NRCAM, NRG3, NRP2, NRXN3, NSG1, NUAK1, NUDT3, NUP62CL, NUPR1, NXT1, OAZ1, OCA2, OGFOD1, OGFRL1, OGN, OMD, OSMR, OXR1, P4HA3, PAK3, PAM, PAPPA, PAPPA2, PARD3B, PARM1, PARP8, PAX3, PAX7, PAX9, PCDH11X, PCDH18, PCDH7, PCDH8, PCDH9, PCLO, PCNX2, PCOLCE, PCSK2, PCSK6, PDCD11, PDE3A, PDE4B, PDE4D, PDE5A, PDE7B, PDGFC, PDGFD, PDGFRL, PDK3, PDLIM3, PEA15, PEAK1, PELI2, PER2, PERP, PFKP, PHACTR1, PHACTR2, PHC2, PHKG1, PIEZO2, PIM1, PITPNC1, PITX1, PKDCC, PKNOX2, PLAC9, PLAGL1, PLCB1, PLCD1, PLCL1, PLEKHA8, PLOD2, PLPP3, PLXNA4, PMEPA1, PMP2, PNP, POLR1A, POSTN, PPFIA2, PPFIA4, PPM1D, PPM1L, PPP1R15A, PPP1R9A, PPP2R2B, PRDM6, PRELID2, PREX2, PRKAG2, PRKG1, PRKG2, PRKX, PRPF40B, PRR16, PRRX1, PRSS23, PRSS35, PRTG, PRXL2C, PTCH1, PTGER3, PTGFR, PTN, PTPN3, PTPRK, PTPRZ1, PTX3, PUDP, PXMP2, PXN, QTMAN, RAB11FIP4, RAB28, RAB32, RAB7A, RAB7B, RALGAPA2, RANBP3L, RAPGEF2, RAPGEF5, RARB, RARRES2, RASA3, RASL12, RCOR2, REDIC1, RERG, RETREG1, RFC3, RGPD2, RGS10, RGS3, RHEB, RHOB, RHOQ, RHOU, RIMS1, RNF122, RNF157, RNF207, RNPC3, ROBO1, ROBO2, RPL27A, RPL3, RPS17, RPS19, RPS20, RPS29, RTN4, RUNX2, S100A1, S100A13, SACS, SAMD12, SAMD5, SATB1, SATB2, SBNO2, SCIN, SCRG1, SCRN1, SCUBE1, SCUBE2, SDC4, SELENOP, SEMA3A, SEMA3C, SEMA3D, SEMA3E, SEMA6A, SEMA6D, SERGEF, SERPINA3, SERPINB1, SERPINE1, SERPINF1, SERPINI1, SERTAD1, SERTAD3, SFMBT2, SFRP5, SGCD, SGCZ, SGIP1, SGK1, SH2D4A, SH3GLB2, SH3RF1, SHISA2, SHISA4, SHMT2, SHOX2, SHROOM3, SIM2, SIRT5, SIX1, SIX2, SKAP2, SLC16A1, SLC16A9, SLC1A1, SLC1A3, SLC27A6, SLC2A13, SLC2A3, SLC35E2B, SLC35G1, SLC38A1, SLC38A4, SLC40A1, SLC4A4, SLC5A3, SLC6A15, SLC7A1, SLC8A1, SLC9A1, SLC9A9, SLCO5A1, SLIT2, SLITRK4, SMIM5, SMOC1, SMOC2, SMOX, SNAP25, SNCAIP, SNORC, SNX24, SOCS1, SOCS3, SORBS2, SOX11, SOX8, SPARCL1, SPATA13, SPDYE3, SPECC1, SPOCK3, SPRED1, SPRY4, SPSB4, SRGAP1, SRGAP3, SSPN, SSX2IP, ST3GAL1, ST6GAL1, ST6GAL2, ST8SIA1, ST8SIA2, STARD8, STARD9, STAT6, STEAP1, STEAP1B, STEAP2, STK17B, STK26, STK33, STOX2, STXBP6, SULF1, SULT1E1, SUPT3H, SURF6, SVEP1, SYN3, SYNC, SYNDIG1, SYT14, TAFA1, TAFA2, TAGLN2, TBC1D10A, TBX15, TBX3, TBX4, TBX5, TEAD4, TENM1, TENM2, TENM3, TENM4, TFAP2A, TFAP2B, TFAP2C, TGFBI, TGIF1, THBS4, THSD4, THSD7A, TINAGL1, TIPARP, TLE3, TMEM106C, TMEM163, TMEM184C, TMSB4X, TMTC2, TNC, TNFAIP8, TNFRSF10B, TNFRSF19, TNFRSF21, TOX3, TPBG, TPD52, TRABD2B, TRANK1, TRERF1, TRHDE, TRIB1, TRPS1, TSBP1, TSHZ3, TSPAN2, TSPO, TTN, TUBB2A, TUBB6, TUFT1, TUSC1, UAP1, UBE2S, UBXN2B, UCHL1, UNC5C, UNC5D, UNC80, URB1, USP45, UTRN, VASH1, VAT1L, VCAN, WASF1, WDR37, WEE1, WFDC2, WNK2, XPO5, XRCC4, XRRA1, XYLT1, YWHAH, ZBED3, ZBTB7C, ZBTB8A, ZC3H12C, ZC3HAV1, ZC4H2, ZDBF2, ZDHHC17, ZEB2, ZFHX3, ZFP36, ZFPM2, ZIC1, ZNF107, ZNF138, ZNF251, ZNF253, ZNF385B, ZNF385C, ZNF460, ZNF503, ZNF519, ZNF521, ZNF593, ZNF618, ZNF680, ZNF703, ZNF717, ZNF76, ZNF804B, ZNF81, ZNFX1, ZNRF2, ZSWIM5

Column: 41588_2026_2748_MOESM4_ESM.xlsx-3_SuppTable3_MORANS_genes-section_full_spatial_geneset
Genes (369): ACAN, ACTA1, ACTA2, ACTC1, ACTG1, ACTG2, ADAM33, ADGRV1, AGTR2, ALB, ALDH1A1, ALKAL2, ALX1, AMOT, ANGPT1, ANGPTL7, ANOS1, APCDD1, AQP5, ASPN, ATP1A2, BARX1, BFSP1, BHMT, BHMT2, BMP4, BMP5, BMPER, BOC, CADPS2, CALB1, CALB2, CASP3, CBLN2, CBLN4, CCL2, CCN1, CCN2, CKB, CLDN11, CLDN5, CLU, CNMD, CNTN5, CNTN6, COL11A1, COL12A1, COL14A1, COL17A1, COL18A1, COL1A1, COL1A2, COL21A1, COL2A1, COL3A1, COL4A2, COL5A2, COL6A3, COL6A6, COL8A1, COL9A1, COL9A3, COLEC12, COXFA4L2, CP, CPLX4, CRABP1, CRIP1, CRYAB, CRYBA1, CRYBA4, CRYBB1, CRYBB2, CRYBB3, CRYGD, CRYGS, CRYM, CSRP2, CXCL12, CXCL14, CYP1B1, CYTL1, DACH1, DAPL1, DCN, DCT, DES, DIPK2A, DKK1, DKK2, DLK1, DLX2, DLX3, DLX5, DMGDH, DMP1, DPT, EBF3, EDNRA, EEF1A1, EGFL6, EGR1, ELAVL4, EMX2, ENPP2, EPHA3, EPYC, FABP5, FABP7, FGF8, FGFBP2, FLRT2, FN1, FOXC1, FOXC2, FOXD1, FOXE3, FOXF2, FOXG1, FOXL2, FOXP2, FRZB, FST, GAL, GALNTL6, GAP43, GATA2, GATA3, GDF10, GJA1, GJA3, GKAP1, GNG8, GNRH1, GPC3, GRP, H3-3B, HAND1, HAND2, HDAC9, HES1, HES6, HIC1, HMX1, HNRNPA1, HPSE2, HSD17B2, HTRA1, ID2, ID3, IFI44L, IGF1, IGF2, IGFBP5, IGSF10, INA, INHBA, IRX1, IRX3, IRX5, ITM2A, KCNV1, KCTD12, KIF19, KLHL41, KREMEN2, KRT13, KRT15, KRT18, KRT19, KRT5, LGALS1, LIM2, LIX1, LOX, LPL, LRRN3, LRRTM3, LUM, LYPD1, LYPD3, LYZ, MAB21L2, MAFB, MAP2, MATN1, MATN4, MDGA2, MEOX1, MEOX2, MGP, MIA, MIP, MKX, MMP15, MOXD1, MPO, MPZ, MRPS6, MSX1, MSX2, MYBPH, MYH3, MYH8, MYL1, MYL11, MYOG, NALF1, NCAM2, NDNF, NDST3, NEB, NEFL, NEFM, NELL1, NETO1, NEUROD1, NKD1, NKX3-2, NNAT, NPR3, NPTX1, NPY, NR2F1, NR5A2, NRG3, NRP2, NRXN1, NTS, OGN, OPCML, OSR1, OSR2, PARM1, PAX1, PAX3, PAX6, PAX7, PAX9, PCDH10, PCP4, PENK, PF4, PHOX2B, PITX1, PITX2, PMEL, POSTN, POU3F3, PPP1R17, PRDM6, PRG4, PRND, PROX1, PRPH, PRRX1, PRSS12, PTN, RBP1, RBP4, RDH10, RELN, RGCC, RGMB, RGS10, RGS2, RGS5, RNASE1, RPL11, RPL21, RPL31, RPL35A, RPL5, RPL6, RPS11, RPS2, RPS23, RPS26, RPS27, RPS27A, RTN1, S100A9, S100B, SCIN, SCRG1, SCX, SEMA3C, SEMA3E, SEPTIN4, SERPINI2, SFRP1, SFRP2, SFRP4, SHH, SHISA3, SHOX, SHOX2, SIM2, SIX1, SIX2, SLC26A7, SLC38A11, SLC6A1, SLITRK6, SMOC2, SMPX, SMR3B, SNCG, SOX2, SPARCL1, SPOCK3, SPP1, SPRR1B, SST, STMN2, STMN4, SULF1, SULT1E1, SYT4, TAFA1, TAGLN, TAGLN3, TBX3, TDRD7, TENT5A, TES, TFAP2B, TGFB2, TGFBI, THBS1, THBS4, TM4SF1, TMSB4X, TMTC1, TNC, TNFRSF19, TNMD, TNNC1, TNNC2, TNNI1, TNNI2, TNNT1, TNNT2, TNNT3, TPM1, TRH, TRIL, TRPA1, TRPM3, TRPS1, TTN, TTYH1, TUBB2B, TUBB3, TWIST2, TYR, TYRP1, UCMA, VCAM1, VCAN, VEGFD, VGLL3, VIM, VMO1, WNT5A, ZIC1, ZIC2, ZNF503, ZNF804A

Column: 41588_2026_2748_MOESM4_ESM.xlsx-5_SuppTable5_DiseaseVariation-Genes_linked_to_variation_SNPs; 41588_2026_2748_MOESM4_ESM.xlsx-5_SuppTable5_DiseaseVariation-Autosomal_genes_linked_to_variation_SNPs
Genes (455): ABTB3, ACOX1, ACSL3, ACTC1, ADAM28, ADAMTS18, ADAMTS19, ADAMTSL3, ADCY1, ADCYAP1, ADGRE5, ADGRG6, ADK, AHI1, ALX1, ALX4, ANGPTL1, ANK3, ANKS1B, APP, ARHGAP28, ARID5B, ARIH1, ASCL1, ASIC4, ASIP, ASTL, ASXL3, ATP11A, ATRNL1, ATXN1, AUTS2, BARX1, BCAM, BCL11B, BCL2A1, BHLHE40, BICC1, BMP4, BMP5, BNC2, BOC, BRD4, BST2, C12orf56, C1GALT1, CACNA2D3, CACNG8, CADPS, CALCRL, CARD8, CCBE1, CCDC157, CCDC6, CCDC80, CD3D, CD40, CD44, CD55, CD83, CDH15, CDH20, CEBPD, CHAD, CHD7, CLMP, CNTNAP2, COL12A1, COL14A1, COL1A2, COL21A1, COL24A1, COL3A1, COL5A1, COL5A2, COL5A3, COL6A1, COL6A2, COL6A3, COTL1, CRACD, CRACDL, CRISPLD2, CSE1L, CSGALNACT1, CSGALNACT2, CSNK2A2, CUBN, CUX1, CYP26B1, CYP27A1, CYRIB, CYTH4, DAAM2, DCC, DDAH1, DDIT4L, DISP1, DKK3, DLL3, DLX5, DLX6, DNAH14, DSTYK, DUSP2, E2F7, ECHDC2, EDAR, EDNRB, EFEMP1, EFNA5, ELF3, ELL, EMID1, EMILIN3, EML1, EML4, EMX2, EN1, ENPP2, EPAS1, EPHA3, EPHB2, ERCC6L2, EXPH5, EXT1, EYA2, EYA4, EZH2, FAT4, FBLIM1, FBN2, FBXO2, FCMR, FGF7, FGFR3, FLT1, FMOD, FOXD3, FOXP1, FREM1, GADD45B, GAS1, GDF7, GFPT1, GFRA1, GINS3, GLI3, GLIS1, GLT8D2, GNA15, GOLGA8B, GPC6, GPR155, GPRC5C, GRAP2, GRIP1, GRK5, H3-3B, HAND2, HAS2, HECW1, HK2, HLA-A, HLA-B, HLA-C, HLA-DMA, HLA-DMB, HLA-DPA1, HLA-DPB1, HLA-DQA1, HLA-DQB1, HLA-DRA, HLA-DRB1, HLA-DRB5, HLF, HLX, HMCN1, HMGA2, HMOX1, HOXB3, HOXD3, HSPA1A, HSPA1B, IFI30, IGF2BP1, IGF2BP3, IGFBPL1, IGSF9B, IL1R1, INSC, IQCJ-SCHIP1, IRAK3, ISLR2, ISYNA1, ITGA8, ITGB4, ITGBL1, JUNB, JUND, KAZN, KCNJ6, KCNK3, KCNMA1, KDM5B, KIAA1671, KIF26B, KLF2, KRT18, KRT5, KRT8, L1TD1, L3MBTL4, LAPTM4A, LDLR, LEF1, LHX8, LIFR, LOXL3, LRIG3, LRRC32, LTB, LYVE1, MAB21L1, MAB21L2, MAF, MAFF, MAN1C1, MAP7, MAPRE2, MATN2, MCAM, MCOLN2, MED26, MEIS1, MELK, MGLL, MIDN, MLKL, MLLT3, MMP15, MS4A4A, MS4A4E, MS4A6A, MS4A7, MSI2, MSX1, MSX2, MUC4, MUSK, MYB, MYBPH, MYCN, MYH14, MYH9, MYO3B, MYOG, NALCN, NAV2, NAV3, NBL1, NCALD, NCAPH, NCKAP5, NECTIN1, NEGR1, NFATC1, NFIB, NFIC, NHSL1, NIPAL2, NKX2-5, NNAT, NOTCH1, NOVA2, NRP1, NRXN1, NRXN3, NTN1, NXN, ONECUT3, OSR1, OSR2, PAPPA, PAPSS1, PAX1, PAX3, PAX7, PAX9, PBX4, PCDH18, PCSK9, PDE10A, PDE2A, PDE5A, PDE7B, PDGFB, PDGFRA, PHACTR2, PHACTR3, PHLDB2, PHLPP1, PITX2, PKP1, PLA2G4A, PLA2G4C, PLAGL1, PLAU, PLCD4, PLD1, PLEK2, PLEKHA4, PLEKHH2, PLEKHO2, PLPP3, PLXND1, PPM1E, PPP1R16B, PPP1R9A, PPP3CA, PRDM16, PRDM2, PRELP, PRKCE, PRKCH, PRKCZ, PRRX1, PTCH1, PTK7, PTPRD, PTPRF, PTPRT, RAB11FIP2, RAB7A, RAC2, RAD51B, RALYL, RASIP1, RASSF4, RAX, RBFOX1, RBFOX2, RBM24, RELN, RERG, RGS20, RHBDL3, RHCE, RHOJ, RNF180, ROBO2, ROR2, RORB, RSPH9, RTKN, RUNX1, RUNX1T1, RUNX2, RYR3, SAE1, SATB2, SCML4, SDK2, SEMA3A, SEMA3D, SEMA3E, SERPINF1, SETBP1, SFRP5, SGSM1, SH3GL3, SH3PXD2B, SIK3, SIRAL2, SKAP1, SKI, SLAIN1, SLC11A1, SLC15A3, SLC16A7, SLC27A6, SLC2A1, SLC7A10, SLCO1A2, SLIT3, SMARCA2, SMOC2, SNAI2, SOBP, SOCS3, SORBS1, SORCS2, SOX6, SOX9, SPAG9, SPON1, SRGAP2, SRL, SSBP3, ST6GAL2, ST6GALNAC2, STC2, STK3, STMN4, STX12, SUGCT, SUPT3H, SYK, SYNDIG1, SYNE2, SYNPO2, SYT1, TACC3, TAGLN, TBX15, TBX3, TCF25, TCF4, TENM4, TEX14, TFPI, TGFA, THBS2, THSD4, TIPARP, TMEM135, TMEM26, TNC, TNF, TNFRSF11B, TNNT2, TPX2, TRPS1, TUBB3, TWIST1, TWIST2, USP12, USP32, VAV3, VCAN, VEGFC, VGLL3, VPS13B, VWA5B1, WIF1, WIPF1, WNT5A, XYLT1, YWHAZ, ZC3HAV1, ZFHX3, ZFP36L1, ZHX2, ZSWIM5, ZSWIM6
